Paper: PMC10077817 (part 2 of 2)
Gene lists read by software from the paper's tables and supplementary files (Rummagene). Names were converted to human gene symbols, whatever the organism studied; row order is not kept.

Column: mmc5.xlsx-Negitive_Remain-2408-Final-Human_Protein_Name
Caption: Multimedia component 5
Genes (2382): A1BG, A1CF, AAMP, ABCC9, ABCF1, ABCG5, ABCG8, ABI3BP, ABLIM1, ABLIM3, ABRA, ABRAXAS1, ABTB1, ABTB2, ACAP1, ACAP3, ACCS, ACIN1, ACKR1, ACOX1, ACP3, ACP5, ACR, ACSL6, ACSS2, ACTG2, ACTL6A, ACTL6B, ACTN3, ACTN4, ACTR1B, ACTR2, ACTR3B, ACTR8, ACVR1C, ACY1, ADAM11, ADAM12, ADAM19, ADAM22, ADAM23, ADAM28, ADAM9, ADAMTS13, ADAMTS5, ADCY1, ADCY10, ADCY2, ADCY5, ADCY7, ADCY8, ADGRL1, ADIPOR2, ADISSP, ADORA2B, ADRA1D, ADRB1, ADRM1, ADSS2, AEBP1, AEBP2, AFAP1, AFAP1L2, AFF1, AFF4, AFP, AFTPH, AGA, AGAP1, AGAP2, AGER, AGGF1, AGL, AGO1, AGR3, AGRP, AGTR2, AGXT, AHRR, AHSA1, AICDA, AIF1, AIPL1, AJAP1, AKAP13, AKAP14, AKAP6, AKAP7, AKIP1, AKIRIN2, AKR1C3, ALG10B, ALOX12B, ALOX5AP, ALPG, ALPI, ALPL, ALPP, ALS2CL, ALX1, ALX4, AMBP, AMBRA1, AMH, AMHR2, AMPD1, AMPH, AMY1A, ANAPC11, ANAPC2, ANGPTL1, ANGPTL3, ANK1, ANK3, ANKRA2, ANKRD1, ANKRD11, ANKRD2, ANKRD23, ANKRD6, ANKS1A, ANKS1B, ANKS4B, ANKZF1, ANLN, ANOS1, ANTKMT, ANXA4, ANXA7, ANXA9, AOC3, AP1G2, AP1M2, AP3B2, AP3S2, AP4B1, APBB1IP, APBB3, APC2, APEH, APEX2, APH1B, API5, APIP, APLF, APLN, APLNR, APLP1, APMAP, APOBEC2, APOBEC3C, APOBEC3F, APOBEC3G, APOC2, APOD, APOE, APOF, APOL1, APPBP2, AQP1, AQP3, AQP5, ARAF, ARAP1, ARG1, ARHGAP10, ARHGAP15, ARHGAP17, ARHGAP18, ARHGAP26, ARHGAP27, ARHGAP4, ARHGAP9, ARHGDIB, ARHGDIG, ARHGEF10L, ARHGEF11, ARHGEF12, ARHGEF18, ARHGEF3, ARHGEF4, ARHGEF5, ARHGEF6, ARHGEF7, ARHGEF9, ARID3A, ARID3B, ARID4A, ARIH1, ARL14, ARL2, ARL4A, ARL4C, ARL4D, ARL5A, ARL5B, ARMC7, ARR3, ARSF, ART1, ASAP1, ASAP2, ASB4, ASB6, ASB9, ASCC1, ASCL2, ASCL4, ASIC3, ASL, ASPM, ASS1, ASXL2, ATF3, ATF5, ATF7IP2, ATG10, ATG3, ATG4A, ATG7, ATOH1, ATOSB, ATP1A3, ATP2A1, ATP2B1, ATP2B2, ATP4B, ATP6V0A4, ATP6V0E1, ATP6V1D, ATP6V1G2, ATP6V1H, ATPAF2, ATRAID, ATRNL1, ATXN10, ATXN2, ATXN2L, ATXN7, ATXN7L1, ATXN7L2, AURKB, AURKC, AVIL, AVPR1A, AVPR1B, AZU1, B3GALT4, B3GNT2, B9D1, BABAM1, BABAM2, BACH1, BACH2, BAHCC1, BAHD1, BAIAP3, BANP, BARD1, BARX2, BATF, BATF3, BBC3, BBOX1, BBS4, BCAN, BCKDHB, BCL11A, BCL11B, BCL2L10, BCL2L14, BCL2L2, BCL6B, BCL7A, BCLAF1, BDKRB2, BDP1, BEND5, BEND7, BEX1, BEX2, BGLAP, BHLHA15, BICRAL, BID, BIRC3, BIRC5, BIRC7, BKGD, BLK, BLMH, BLNK, BLOC1S1, BLOC1S2, BLOC1S4, BMAL1, BMAL2, BMF, BMP15, BMP3, BMP5, BMPER, BMX, BNC2, BNIP3, BNIPL, BOK, BOLL, BORA, BORCS5, BPGM, BPTF, BPY2B, BPY2C, BRCC3, BRD1, BRD3, BRD8, BRF1, BRF2, BRIP1, BRK1, BRMS1L, BRSK1, BRSK2, BRWD1, BSN, BSPRY, BTBD1, BTBD2, BTBD3, BTC, BTF3, BTG1, BTN1A1, C11orf68, C14orf119, C1GALT1C1, C1QL3, C1QTNF1, C1RL, C1orf174, C1orf216, C1orf35, C1orf94, C2, C21orf91, C3AR1, C4BPB, C5AR2, C6, C6orf47, C7, C8B, CA4, CA9, CAAP1, CABIN1, CABLES2, CABP1, CABP4, CACNA1A, CACNA1B, CACNA1C, CACNA1F, CACNA1G, CACNA1H, CACNB1, CACNB3, CACNB4, CACNG2, CADPS, CALB1, CALCR, CALCRL, CALD1, CALML3, CALY, CAMK1, CAMK2A, CAMK2B, CAMK2D, CAMK2G, CAMK2N1, CAMK2N2, CAMTA2, CAND1, CAND2, CAPG, CAPN3, CAPNS2, CAPZA3, CARD10, CARD16, CARD19, CARD8, CARD9, CARF, CARHSP1, CARNS1, CASC3, CASKIN1, CASP10, CASP14, CASP2, CASP4, CASP5, CASP8AP2, CASR, CAST, CATSPER1, CATSPERT, CBFA2T2, CBFA2T3, CBLB, CBLC, CBLL1, CBLN3, CBLN4, CBR3, CBS, CBY1, CCAR1, CCDC106, CCDC112, CCDC116, CCDC120, CCDC141, CCDC158, CCDC181, CCDC185, CCDC197, CCDC33, CCDC42, CCDC50, CCDC7, CCDC87, CCDC88B, CCDC88C, CCDC89, CCHCR1, CCIN, CCKBR, CCL1, CCL11, CCL14, CCL15, CCL16, CCL18, CCL20, CCL21, CCL23, CCL24, CCL26, CCL27, CCL28, CCL3L1, CCL3L3, CCL4, CCL5, CCN1, CCN2, CCNB1IP1, CCNB3, CCND1, CCND2, CCNDBP1, CCNE2, CCNF, CCNG1, CCNG2, CCNK, CCNL1, CCNL2, CCNT2, CCR2, CCR4, CCR6, CCR7, CCR9, CCS, CD101, CD163, CD177, CD180, CD1A, CD1B, CD1D, CD1E, CD2, CD200R1, CD226, CD24, CD27, CD274, CD2BP2, CD300E, CD300LF, CD34, CD36, CD3D, CD3G, CD46, CD48, CD5L, CD6, CD79B, CD84, CD8A, CD96, CDA, CDC14A, CDC14B, CDC25A, CDC37L1, CDC40, CDC42BPA, CDC42BPG, CDC42EP2, CDC42EP5, CDC42SE1, CDC42SE2, CDC45, CDC6, CDCP1, CDH10, CDH11, CDH12, CDH19, CDH23, CDH24, CDH4, CDH8, CDHR2, CDIN1, CDK10, CDK11A, CDK11B, CDK12, CDK18, CDK19, CDK20, CDK2AP1, CDK2AP2, CDK5R2, CDK6, CDKL1, CDKL2, CDKN2AIP, CDKN2B, CDKN2C, CDKN2D, CDON, CDT1, CDX1, CDX2, CDX4, CDY1, CEACAM3, CEACAM8, CEBPB, CEBPD, CECR2, CEL, CELF2, CEMIP, CEND1, CENPE, CENPT, CENPU, CEP19, CEP44, CEP57, CEP95, CERS2, CETN3, CETP, CFAP206, CFAP53, CFAP91, CFD, CFDP1, CFHR1, CFHR4, CFHR5, CFI, CFLAR, CFP, CHAD, CHCHD3, CHD4, CHIC2, CHLSN, CHMP1B, CHMP2B, CHMP4C, CHMP5, CHN1, CHN2, CHORDC1, CHRDL1, CHRDL2, CHRM3, CHRNA2, CHRNA3, CHRNA4, CHRNA7, CHRNB1, CHRND, CHRNE, CHRNG, CHST15, CHST4, CHST9, CHTF18, CIAO2A, CIB2, CIDEA, CINP, CIRBP, CIRSR, CISH, CITED2, CITED4, CKB, CKMT2, CLASP1, CLCF1, CLCN3, CLDN11, CLDN16, CLDN2, CLDN3, CLDN6, CLDN8, CLEC11A, CLEC1B, CLEC2D, CLEC3B, CLEC4A, CLEC5A, CLIC2, CLIC3, CLIC4, CLIC5, CLIC6, CLK2, CLMB, CLNK, CLP1, CLSTN3, CLTB, CMA1, CMAS, CMKLR2, CMTM3, CMTM8, CNBP, CNGA1, CNGB1, CNKSR1, CNKSR3, CNN1, CNN2, CNN3, CNR1, CNR2, CNTF, CNTNAP4, CNTRL, COASY, COL14A1, COL1A1, COL1A2, COL23A1, COL25A1, COL4A1, COL4A3, COL4A5, COL4A6, COL5A1, COL5A3, COL6A2, COL7A1, COL8A2, COL9A1, COL9A2, COL9A3, COLQ, COPE, COPS3, COPS7A, COPS7B, COPS8, COPZ1, COPZ2, COQ6, CORO1A, CORO2A, CORO2B, COX17, COX4I1, COX4I2, COX5A, COX6C, CPAMD8, CPEB1, CPLANE2, CPLX1, CPM, CPN2, CPNE2, CPNE6, CPNE7, CPSF7, CPXM2, CRABP1, CRABP2, CRACR2A, CRADD, CRB3, CRCT1, CREB3, CREB5, CREBZF, CRHBP, CRHR1, CRHR2, CRIP1, CRIP2, CRIPT, CRISP3, CRLF1, CRLF2, CRLS1, CRNKL1, CROCC, CRY2, CRYBA1, CRYBA2, CRYBB1, CRYGC, CRYZ, CSE1L, CSF2RA, CSF3, CSH1, CSH2, CSN1S1, CSN3, CSNK1G2, CSPG5, CSRNP2, CSRP3, CST3, CST5, CST7, CSTA, CSTB, CTAG1B, CTCF, CTDP1, CTF1, CTNNA3, CTNNAL1, CTRB1, CTRC, CTRL, CTSE, CTSH, CTTNBP2, CUBN, CUEDC2, CUL4A, CUL5, CWC22, CWC25, CXCL1, CXCL11, CXCL12, CXCL13, CXCL16, CXCL9, CXCR3, CXCR6, CXXC1, CXXC4, CXXC5, CYBB, CYFIP1, CYP11A1, CYP11B1, CYP17A1, CYP19A1, CYP1A2, CYP2C19, CYP2C9, CYP2E1, CYP3A4, CYTH1, CYTH2, CYTIP, DAAM1, DACH1, DACH2, DAOA, DAP, DAP3, DAPK2, DAZ3, DAZ4, DAZAP2, DBF4, DBF4B, DBH, DBI, DCAF6, DCAF8, DCK, DCLRE1C, DCP1B, DCP2, DCTD, DCUN1D1, DCX, DDC, DDIT4, DDN, DDR2, DDX1, DDX39A, DDX3Y, DDX4, DDX5, DEAF1, DEDD, DEF6, DEFA1, DEFA5, DEPP1, DET1, DFFA, DFFB, DGCR8, DGKD, DGKQ, DHDDS, DHH, DHX15, DHX34, DHX36, DIMT1, DIO2, DIP2A, DIPK1B, DIXDC1, DKK2, DKK3, DLGAP1, DLGAP2, DLGAP3, DLK1, DLK2, DLL4, DLX1, DLX4, DLX5, DMAP1, DMBT1, DMBX1, DMP1, DMTF1, DMXL2, DNAI1, DNAJB11, DNAJB9, DNAJC2, DNAJC5, DNAJC6, DNALI1, DNASE1, DNM3, DNMT3L, DNTTIP2, DOC2A, DOC2B, DOCK10, DOCK2, DOCK3, DOCK8, DOCK9, DOHH, DOK1, DOK2, DOK3, DOK5, DOK7, DOT1L, DPEP1, DPF2, DPH3, DPM3, DPPA2, DPPA3, DPT, DPYSL2, DR1, DRAP1, DRG2, DSC1, DSCAM, DSCAML1, DSCC1, DSG3, DSN1, DTNA, DUOX1, DUS2, DUSP1, DUSP10, DUSP12, DUSP14, DUSP16, DUSP19, DUSP2, DUSP22, DUSP26, DUSP3, DUSP4, DUSP5, DUSP6, DUSP7, DUSP9, DUT, DXO, DYNC1I1, DYNC1LI1, DYNC1LI2, DYNC2LI1, DYNLT3, DYRK2, DYSF, DZIP1, DZIP3, E2F2, E2F3, E2F5, E4F1, EAF1, EAF2, EAPP, EBI3, ECM1, ECT2, EDARADD, EDC3, EDIL3, EDN3, EDNRA, EDNRB, EEF2KMT, EFCAB6, EFEMP2, EFHC1, EFNA2, EFNA3, EFNA5, EFS, EGLN2, EGR2, EHBP1, EHD2, EHD3, EID1, EID2B, EIF1AX, EIF1AY, EIF2AK1, EIF3J, EIF4A2, EIF4EBP2, EIF4EBP3, EIF5A, ELF1, ELF2, ELF4, ELF5, ELK1, ELK3, ELK4, ELL, ELL2, ELL3, ELMO1, ELMOD1, ELOF1, ELP2, ELSPBP1, EMC8, EMC9, EMCN, EMILIN2, EML1, EML3, EMP3, EMX2, EN1, EN2, ENC1, ENGASE, ENKD1, ENO2, ENO3, ENOPH1, ENOX2, ENSA, ENTPD1, ENTPD5, EOLA1, EP400, EPB42, EPC1, EPDR1, EPG5, EPHA1, EPHA5, EPHA6, EPHA8, EPHB1, EPHB4, EPHB6, EPHX2, EPM2A, EPM2AIP1, EPO, EPPK1, EPS8L1, ERAS, ERBB3, ERCC4, EREG, ERF, ERH, ERI3, ERMAP, ERP27, ERRFI1, ERVW-1, ESM1, ESPN, ESRRB, ESRRG, ETF1, ETHE1, ETNK2, ETV1, ETV4, ETV5, ETV6, EVC2, EXD3, EXOSC1, EXOSC6, EXOSC9, EXPH5, EYA1, EYA2, EYA3, EYA4, EZH2, F12, F13B, F2RL3, F8A1, FAAP100, FAAP24, FABP1, FABP3, FABP4, FABP5, FAIM2, FAM107B, FAM124B, FAM131C, FAM178B, FAM241B, FAM32A, FAM50B, FAM76B, FANCE, FANCF, FANCM, FARP2, FARSA, FASTK, FATE1, FBLIM1, FBXL18, FBXL2, FBXL3, FBXL5, FBXL8, FBXO2, FBXO21, FBXO25, FBXO3, FBXO32, FBXO33, FBXO34, FBXO38, FBXO4, FBXO44, FBXO7, FBXO9, FBXW2, FBXW4, FBXW5, FBXW8, FCAR, FCER1A, FCGR2B, FCGR3B, FCGRT, FCHO1, FCN1, FCN2, FCRL3, FDPS, FEM1A, FEN1, FER, FERD3L, FERMT3, FES, FEZ2, FFAR1, FFAR2, FGD4, FGF10, FGF19, FGF21, FGF23, FGF4, FGF5, FGF6, FGF8, FGF9, FGFBP1, FGFRL1, FGR, FHIP1B, FHIT, FICD, FIP1L1, FIZ1, FKBP1B, FKBP5, FKBP6, FLACC1, FLI1, FLNB, FLT1, FLT3LG, FMNL2, FMOD, FNBP1L, FNBP4, FNDC5, FNTB, FOSL2, FOXA1, FOXA3, FOXC1, FOXD3, FOXE1, FOXF2, FOXH1, FOXJ3, FOXK2, FOXL1, FOXM1, FOXO3, FOXO4, FOXP3, FOXP4, FOXS1, FPR1, FRAT1, FRAT2, FRK, FRMD4B, FSIP1, FSIP2, FTH1, FUBP1, FUBP3, FUT7, FUZ, FXN, FXYD3, FYB1, FZD1, FZD4, FZD7, FZD9, G6PC1, GAB3, GABARAPL1, GABBR1, GABBR2, GABPA, GABRA1, GABRA3, GABRA4, GABRB1, GABRB2, GABRD, GABRG1, GABRR1, GABRR2, GADD45G, GADD45GIP1, GAGE2E, GAGE5, GALNT11, GALNT15, GALNT4, GALNT6, GALR1, GALR2, GAN, GAR1, GAS2, GAS6, GAS7, GAST, GATA1, GATA3, GATA4, GATA5, GATA6, GATAD2A, GATAD2B, GATD3, GBP2, GC, GCA, GCAT, GCGR, GCH1, GCKR, GCM1, GCNT1, GCSH, GDA, GDF5, GDF6, GDF7, GDF9, GDPD2, GEM, GEMIN5, GEMIN6, GEMIN7, GFI1, GFRA2, GFRA3, GFRA4, GGNBP2, GHR, GHRH, GHRL, GHSR, GINS2, GINS4, GIP, GIPC2, GIPC3, GIPR, GIT2, GJA3, GJA5, GJA8, GJB1, GJB3, GJB6, GLCCI1, GLDC, GLI1, GLIS2, GLOD4, GLP1R, GLP2R, GLRA2, GLRX, GLRX2, GLS2, GLUD2, GLYAT, GM2A, GMCL1, GMFB, GMIP, GMNN, GNA14, GNAT1, GNB3, GNB4, GNE, GNG10, GNG11, GNG12, GNG13, GNG2, GNG4, GNG7, GNGT1, GNGT2, GNMT, GNRH1, GNRH2, GOT1, GP1BA, GP1BB, GP2, GP5, GP6, GP9, GPANK1, GPC4, GPHA2, GPHB5, GPHN, GPKOW, GPLD1, GPR151, GPR183, GPR26, GPR50, GPRASP1, GPRASP2, GPRASP3, GPRIN2, GPSM2, GPSM3, GPX7, GRAP, GRAP2, GRB14, GREM2, GRIA2, GRID2, GRIK4, GRIK5, GRIN3A, GRIN3B, GRK1, GRK3, GRK4, GRK5, GRK6, GRM1, GRM2, GRM6, GRM8, GRP, GRPEL2, GRPR, GSC, GSC2, GSDME, GSE1, GSPT2, GSTA2, GSTM3, GSTM4, GSTO1, GSTP1, GSTZ1, GTF2A1, GTF2A1L, GTF2E2, GTF2H1, GTF2H3, GTF2H4, GTF2H5, GTF2I, GTF2IRD1, GTF3C5, GUCA1A, GUCA1B, GUCA2A, GUCA2B, GUCY1A2, GUCY2C, GYG2, GYPB, GZMA, GZMB, H1-4, H2AC13, H2AC14, H2AC16, H2AC18, H2AC4, H2AP, H2BC11, H2BC15, H2BC21, H2BC26, H2BC3, H2BC5, H3-3B, H3-4, H3C14, H3C3, H4C1, HAAO, HABP2, HACE1, HACL1, HAMP, HAND1, HAND2, HAT1, HBE1, HBZ, HCFC1R1, HCN4, HCRTR1, HCRTR2, HCST, HDAC10, HDAC11, HDAC7, HDAC8, HDAC9, HDGF, HDHD5, HEBP2, HECW1, HECW2, HELB, HERC3, HERC6, HES6, HESX1, HEXD, HEXIM2, HEY1, HEY2, HEYL, HGFAC, HIC1, HIC2, HID1, HIF3A, HIGD1B, HINFP, HIPK1, HIRIP3, HIVEP1, HIVEP3, HK2, HLA-DOA, HLA-DOB, HLA-DPA1, HLA-DPB1, HLA-DQA1, HLA-DQA2, HLA-DRB1, HLA-DRB3, HLA-DRB4, HLA-DRB5, HMBS, HMGA2, HMGCL, HMMR, HNF1B, HNF4G, HNRNPA2B1, HNRNPAB, HNRNPK, HNRNPLL, HOMER2, HOMER3, HOMEZ, HOPX, HOXA1, HOXA10, HOXA11, HOXA13, HOXA9, HOXB13, HOXB2, HOXB3, HOXC10, HOXD12, HOXD9, HPCA, HPCAL4, HPGDS, HPN, HPRT1, HPS1, HPS4, HR, HRC, HRG, HRK, HS1BP3, HSF2BP, HSF4, HSFX1, HSH2D, HSPB1, HSPB6, HSPB7, HSPB9, HSPH1, HTN1, HTN3, HTR1F, HTR2A, HTR2B, HTR2C, HTR3A, HTR4, HTR6, HUNK, HUS1, HUS1B, HYAL2, HYPK, IARS1, ICAM5, ID2, ID4, IDH3G, IDO1, IDUA, IER3, IFI27, IFI6, IFITM2, IFNA1, IFNA2, IFNA5, IFNA8, IFNL1, IFNL2, IFNL3, IFNLR1, IFNW1, IFRD1, IFT140, IFT172, IFT25, IFT38, IFT88, IGBP1, IGDCC3, IGFALS, IGFBP1, IGFBP7, IGSF5, IGSF8, IGSF9, IHH, IK, IKBKB, IKBKE, IKBKG, IKZF1, IKZF5, IL10RA, IL11RA, IL12RB1, IL12RB2, IL13, IL13RA2, IL15, IL15RA, IL17B, IL17RD, IL18BP, IL18RAP, IL19, IL1R2, IL20, IL20RB, IL21, IL21R, IL22RA1, IL22RA2, IL23R, IL25, IL27, IL2RG, IL33, IL36R, IL38, IL3RA, IL7, IL9R, ILF2, ILF3, ILKAP, IMP4, INA, INCA1, ING1, ING2, ING4, INHBC, INO80B, INPP1, INPP4A, INPP5B, INPP5K, INSC, INSIG1, INSIG2, INSL3, INSM1, INSRR, INTS10, INTS11, INTS13, INTS9, INVS, IP6K2, IQCN, IQGAP1, IRAG1, IRAK1BP1, IRAK2, IRF1, IRF2BP1, IRF2BP2, IRF2BPL, IRF4, IRF7, IRF8, IRS4, IRX4, ISG20L2, ITGA1, ITGA10, ITGA11, ITGA2B, ITGA9, ITGAD, ITGAE, ITGB1BP1, ITGB3, ITGB3BP, ITGB8, ITIH3, ITK, ITLN1, ITPK1, ITPKB, IVNS1ABP, IWS1, JAM2, JARID2, JAZF1, JCHAIN, JDP2, JKAMP, JMJD1C, JMJD7-PLA2G4B, JMY, JPH2, JTB, JUNB, KALRN, KANK1, KANSL1, KANSL3, KASH5, KAT2A, KAT5, KAT6A, KAT6B, KAT8, KATNA1, KBTBD7, KCNA1, KCNA10, KCNA2, KCNA3, KCNA4, KCNA5, KCNAB2, KCND1, KCNE1, KCNE2, KCNE4, KCNF1, KCNG2, KCNH1, KCNH5, KCNIP2, KCNIP4, KCNJ1, KCNJ16, KCNJ3, KCNJ6, KCNJ9, KCNK15, KCNK18, KCNK3, KCNK9, KCNMB1, KCNQ1, KCNQ2, KCNRG, KCNV1, KCNV2, KCTD17, KCTD3, KDM2A, KDM4B, KDM5B, KDM6A, KDM8, KEL, KHDRBS2, KIAA0232, KIAA0408, KIAA0513, KIAA1217, KIF15, KIF18A, KIF20B, KIF23, KIF2B, KIF4A, KIF5A, KIFC3, KIR2DL1, KIR2DL2, KIR2DL3, KIR2DL4, KIR2DS1, KIR2DS2, KIR2DS4, KIR3DL1, KIR3DL2, KIR3DS1, KIRREL3, KIT, KL, KLB, KLF1, KLF10, KLF11, KLF12, KLF2, KLF3, KLF4, KLF5, KLF6, KLF7, KLHDC9, KLHL1, KLHL17, KLHL2, KLHL27, KLHL3, KLHL35, KLHL42, KLK10, KLK13, KLK2, KLK4, KLK5, KLK6, KLKB1, KLRB1, KLRC2, KLRD1, KLRG1, KNSTRN, KPNA1, KPNA3, KPNA4, KPNA5, KPNA6, KPTN, KRIT1, KRT10, KRT13, KRT15, KRT16, KRT17, KRT19, KRT2, KRT20, KRT27, KRT6A, KRT81, KRT85, KRTAP3-2, KSR1, KSR2, L3MBTL1, LACRT, LAD1, LAIR1, LAMA2, LAMA4, LAMP1, LAMTOR1, LAMTOR5, LANCL1, LARS1, LAT, LAT2, LATS1, LAX1, LBP, LCAT, LCMT1, LCT, LDB2, LDOC1, LEPR, LEPROTL1, LFNG, LGALS13, LGALS2, LGALS4, LGALS8, LHX1, LHX2, LHX3, LHX4, LHX9, LIF, LILRB1, LILRB4, LIM2, LIMD1, LIMK1, LIMS1, LIMS2, LIN7B, LIPC, LIPF, LIPT1, LITAF, LMBR1L, LMO1, LMO7, LMOD1, LMTK2, LMX1B, LONRF3, LOXL1, LOXL3, LOXL4, LPAR2, LPAR3, LPP, LPXN, LRATD2, LRG1, LRP1B, LRP2BP, LRRC1, LRRC18, LRRC23, LRRCC1, LRRFIP1, LSAMP, LSM10, LSM11, LSM2, LSM6, LTB, LTB4R, LTBP4, LTC4S, LUM, LY6E, LY6G6F, LY86, LY96, LYPD3, LYPLA1, LYZ, LZTS1, MACROH2A1, MAD1L1, MAD2L1BP, MAF, MAF1, MAFA, MAFF, MAFG, MAGEA1, MAGEA12, MAGEA4, MAGEB18, MAGEB4, MAGEC1, MAGEH1, MAGOH, MAGOHB, MAL2, MALT1, MAML2, MAN1A2, MAN1C1, MAN2A2, MAP2K2, MAP2K6, MAP3K1, MAP3K10, MAP3K12, MAP3K4, MAP4K1, MAP4K2, MAP4K4, MAPK12, MAPK13, MAPK15, MAPK4, MAPK6, MAPK8IP2, MAPKAPK2, MAPKAPK3, MAPKAPK5, MAPKBP1, MARCHF2, MARCHF4, MARCHF8, MARK4, MAS1, MAST1, MAST3, MAT2A, MATK, MATN4, MBD3L1, MBD4, MBTPS2, MC2R, MCC, MCF2L, MCHR2, MCM2, MCM6, MCOLN1, MDM4, MEA1, MEAF6, MECR, MED1, MED10, MED11, MED14, MED17, MED21, MED22, MED25, MED26, MED27, MED4, MED6, MEF2A, MEF2B, MEF2D, MEFV, MEGF6, MEGF8, MEIG1, MEIS3, MEOX1, MEOX2, MEP1A, MEP1B, MERTK, METAP2, METTL1, METTL2B, METTL9, MFAP4, MFAP5, MFNG, MGAT4B, MGP, MGST2, MIA, MICAL1, MICAL2, MICU2, MID1IP1, MID2, MIER1, MIF4GD, MINDY1, MINDY3, MIS18BP1, MKNK1, MKNK2, MKRN1, MLC1, MLH3, MLLT1, MLN, MLPH, MLST8, MLXIPL, MMAA, MMAB, MME, MMP10, MMP11, MMP14, MMP16, MMP17, MMP24, MMP25, MMP26, MMP3, MMP7, MMP8, MMRN1, MMS19, MNAT1, MNDA, MNT, MOAP1, MOB1A, MOB3B, MOCS3, MOG, MOS, MPHOSPH8, MPIG6B, MPO, MPP4, MPRIP, MRFAP1, MRFAP1L1, MRGBP, MRGPRX2, MRI1, MRPL12, MRPL17, MRPL38, MRPL4, MRPS12, MS4A1, MS4A2, MS4A3, MS4A7, MSC, MSH3, MSH5, MSH6, MSI1, MSLN, MSR1, MT-CO2, MT-ND2, MT1F, MT1G, MT1H, MTAP, MTBP, MTCP1, MTF1, MTHFS, MTM1, MTMR11, MTMR12, MTMR4, MTMR7, MTMR8, MTRR, MTSS1, MTTP, MTUS2, MTX2, MUC20, MUC6, MVB12A, MXD1, MXD3, MXI1, MYB, MYBL1, MYBPC2, MYBPC3, MYBPH, MYCBPAP, MYF6, MYH1, MYH2, MYL1, MYL12B, MYL9, MYLIP, MYLK, MYO10, MYO16, MYO18A, MYO18B, MYO1A, MYO1E, MYO3A, MYO5B, MYO9A, MYO9B, MYOM1, MYOM2, MYOZ1, MYOZ3, MYPOP, MYRIP, MYT1, MZF1, N4BP3, NAA11, NAA16, NAB1, NAB2, NACA, NACC1, NAE1, NAGA, NAGK, NAGS, NAIP, NANOS1, NAP1L1, NAP1L4, NARF, NAT8, NAXE, NBL1, NBPF3, NCALD, NCAM2, NCAN, NCAPG, NCBP1, NCBP2, NCDN, NCF1, NCF4, NCKAP1, NCKAP5, NCKIPSD, NCOA1, NCOA5, NCOA7, NCR1, NCR2, NCR3, NDEL1, NDOR1, NDUFA13, NDUFA7, NDUFS6, NEBL, NECAB3, NECAP1, NECAP2, NEIL1, NEIL2, NEK3, NEK6, NEK8, NELFB, NELL1, NELL2, NES, NET1, NEU3, NEURL2, NEURL4, NEUROD2, NEUROD6, NEUROG1, NEUROG2, NEXN, NFAM1, NFATC1, NFATC2IP, NFATC3, NFATC4, NFE2, NFE2L3, NFIB, NFKBIZ, NFU1, NFYA, NFYB, NFYC, NGB, NGEF, NHLH2, NHLRC1, NID2, NIP7, NIT1, NKAP, NKIRAS1, NKIRAS2, NKTR, NKX2-1, NKX2-2, NKX2-3, NKX3-1, NLGN1, NLGN3, NLK, NLRP1, NLRP2, NLRP4, NMBR, NMRK2, NMS, NMT2, NMU, NMUR2, NOC2L, NOD2, NOG, NOL3, NOL4, NOM1, NONO, NOS1AP, NOSIP, NOSTRIN, NOTCH4, NOVA1, NOX1, NOXA1, NOXO1, NPAS2, NPAS4, NPB, NPBWR1, NPDC1, NPFFR1, NPFFR2, NPHS1, NPNT, NPPA, NPPB, NPPC, NPR1, NPTXR, NPY5R, NQO2, NR0B1, NR0B2, NR1H2, NR1H3, NR1H4, NR1I2, NR1I3, NR2C1, NR2E3, NR3C2, NR4A2, NR4A3, NR6A1, NRAP, NRBF2, NRBP1, NREP, NRG2, NRG3, NRG4, NRGN, NRIP2, NRK, NRL, NRSN1, NRXN2, NRXN3, NSMAF, NT5C2, NTHL1, NTN3, NTNG1, NTRK2, NUAK1, NUAK2, NUDT14, NUDT18, NUDT5, NUDT9, NUFIP1, NUP50, NUPR1, NXF2, NXF3, NXPH2, NXT2, OASL, OAZ1, OAZ3, OBP2A, OBSCN, OC90, ODF2, OGA, OIP5, OLA1, OLFM3, OLFM4, OLFML3, OLIG2, OLIG3, OLR1, OMG, ONECUT1, OPCML, OPHN1, OPRD1, OPRL1, OPRM1, OPTN, OR1G1, PAGR1, PALM2AKAP2, PBDC1, PHAF1, PIDD1, PITHD1, POLR1G, PPP1R18, PPP1R26, PRADC1, QTGAL, RABL6, RMDN3, RSRP1, RTL8C, RUBCN, SEPTIN3, SEPTIN4, SLX4, SMIM14, SNU13, SOFU1, SPACA9, SPATA46, SPATC1L, SPMIP6, SPMIP9, SPTSSA, SUPT20H, TAB1, TAB3, TAMALIN, TASOR2, TENT5C, TLCD3A, TLNRD1, TPRN, TRAPPC11, TRIR, TSPOAP1, TXLNG, UNKL, VEGFD, VIPAS39, VWA8, YBX3, ZFTRAF1, ZNG1B

Column: mmc3.xlsx-Negitive_Top_1204-Human_Protein_Name
Caption: Multimedia component 3
Genes (1196): ABAT, ABCD1, ABCD2, ABCF3, ABCG1, ABCG4, ABHD16A, ABI1, ABI2, ABI3, ABL1, ACAD8, ACAN, ACD, ACE, ACHE, ACTA2, ACTB, ACTC1, ACTN2, ACVR2B, ACVRL1, ACY3, ADA, ADAM2, ADAMTS4, ADAMTSL4, ADAP1, ADAP2, ADAR, ADCYAP1, ADCYAP1R1, ADGRB2, ADGRL4, ADH1A, ADH1C, ADH7, ADIPOQ, ADM, ADORA1, ADORA2A, ADRA1A, ADRA1B, ADRA2A, ADRA2B, ADRA2C, ADRB2, ADRB3, ADSS1, AGO2, AGT, AGTR1, AHSG, AHSP, AIMP1, AIMP2, AIRE, AK5, AKAP4, AKAP5, AKR7A3, AKT1S1, ALAD, ALAS2, ALB, ALDH3A1, ALDOB, ALG2, ALK, ALOX12, ALOX5, AMD1, AMELX, AMIGO1, AMIGO3, AMOTL2, ANG, ANGPT1, ANGPT2, ANGPTL7, ANK2, ANPEP, ANTXR2, ANXA13, ANXA3, AP3D1, AP3S1, APBA1, APCS, APOA1, APOA2, APOA4, APOBEC1, APOC1, APOH, APRT, APTX, AQP2, AR, ARF3, ARHGAP5, ARHGEF15, ARHGEF17, ARIH2, ARL15, ARL2BP, ARL3, ARL6, ARL6IP1, ARNT2, ARPC3, ARRB1, ARRB2, ARSA, ARTN, ASB2, ASCC2, ASCL1, ASCL3, ASF1A, ASF1B, ASGR2, ASH2L, ASIC1, ASIP, ASPA, ATF1, ATF2, ATF4, ATF7, ATF7IP, ATG12, ATG16L1, ATG4B, ATG5, ATIC, ATN1, ATOX1, ATP5IF1, ATP5MC3, ATP5MF, ATP6V1E1, ATXN1, ATXN7L3, AURKA, AURKAIP1, AVP, AVPR2, AXIN1, AXIN2, AZGP1, B3GAT1, BACE1, BAD, BAG1, BAG6, BAIAP2, BAK1, BANK1, BCAS1, BCAT2, BCCIP, BCHE, BCL10, BCL2, BCL2A1, BCL2L1, BCL2L11, BCL3, BCL6, BDNF, BECN1, BFSP1, BGN, BHLHE41, BHMT, BICD1, BIK, BIRC2, BLOC1S3, BMI1, BMP2, BMP4, BMP6, BMP7, BMP8B, BOC, BRAF, BRD7, BRME1, BRMS1, BTBD10, BTG2, BTG3, BTK, BTLA, BTRC, BYSL, C1D, C1QA, C1QB, C1QC, C1QTNF5, C1R, C3, C4A, C4B, C4BPA, C5, C5AR1, C7orf25, C8A, C9, CA2, CA3, CABP2, CACNA1E, CADPS2, CALCA, CALM2, CALM3, CAMK4, CAPN1, CAPRIN1, CARD11, CASP1, CASP3, CASP6, CASP9, CAV3, CBFB, CBL, CBX1, CBX3, CBX7, CCDC85B, CCDC90B, CCDC91, CCKAR, CCL13, CCL17, CCL19, CCL2, CCL22, CCL25, CCL3, CCL7, CCL8, CCNA1, CCNA2, CCNC, CCND3, CCNE1, CCNH, CCNO, CCNT1, CCR1, CCR10, CCR3, CCR5, CCR8, CD14, CD19, CD200, CD22, CD244, CD247, CD28, CD2AP, CD3E, CD4, CD40, CD40LG, CD5, CD53, CD55, CD58, CD59, CD63, CD69, CD7, CD74, CD79A, CD80, CD82, CD86, CD8B, CD9, CD93, CDC25B, CDC26, CDC34, CDC42EP3, CDC5L, CDC7, CDCA8, CDH13, CDH18, CDH3, CDH5, CDH6, CDH7, CDH9, CDK14, CDK17, CDK2, CDK3, CDK4, CDK5R1, CDK7, CDK8, CDKN1A, CDKN1B, CDKN1C, CDKN3, CEACAM1, CEACAM6, CEBPA, CEBPE, CEBPG, CELA1, CELF1, CELSR3, CENPA, CENPB, CEP126, CEP70, CER1, CERT1, CETN2, CFB, CFH, CFL1, CFTR, CGA, CHD3, CHEK1, CHEK2, CHFR, CHGA, CHGB, CHI3L1, CHM, CHMP1A, CHMP4A, CHMP4B, CHRD, CHRM2, CHRM4, CHRNA1, CHRNB2, CHRNB4, CIAO1, CIB1, CIC, CIDEB, CIITA, CKM, CKMT1A, CKMT1B, CKS1B, CLCN1, CLDN4, CLDN5, CLDN7, CLEC4G, CLIP2, CLK1, CLK3, CLK4, CLPP, CLPS, CMYA5, CNDP1, CNGA2, CNOT4, CNOT6, CNOT7, CNOT8, CNTFR, CNTN2, CNTN4, CNTNAP2, COG5, COL10A1, COL13A1, COL17A1, COL26A1, COL2A1, COL3A1, COL4A4, COL8A1, COMP, COPG1, COPS2, COPS4, COPS5, COPS6, COQ9, CORT, COXFA4L2, CP, CPAP, CPB2, CPE, CPLX2, CPN1, CPNE4, CPSF4, CPSF6, CR1, CR2, CRCP, CREB1, CREB3L1, CREB3L3, CREBBP, CREM, CRH, CRMP1, CRP, CRTC2, CRX, CRY1, CRYAA, CRYAB, CRYBA4, CRYBB2, CRYBB3, CSF1, CSF1R, CSF2, CSF2RB, CSF3R, CSK, CSN2, CSNK1G1, CSNK2A1, CSRP1, CSRP2, CTBP1, CTBP2, CTH, CTLA4, CTNNBIP1, CTNND2, CTSG, CTSL, CTTN, CUL3, CUL4B, CUL7, CUL9, CUTC, CX3CL1, CXCL10, CXCL2, CXCL8, CXCR1, CXCR2, CXCR4, CXCR5, CYC1, CYFIP2, CYP11B2, CYTH3, DAB1, DAO, DAXX, DAZ1, DAZL, DBN1, DBNL, DBP, DCC, DCN, DCPS, DCT, DDIT3, DDX19B, DDX56, DEDD2, DEFB1, DEFB103A, DEUP1, DEXI, DGCR6L, DGKA, DGUOK, DIAPH1, DIO1, DIO3, DISC1, DKK1, DLG2, DLG4, DLL1, DLX2, DMC1, DMPK, DMTN, DNMT3A, DNMT3B, DNPH1, DNTT, DNTTIP1, DOCK1, DOK4, DPM2, DPYSL5, DRD1, DRD2, DRD3, DRD4, DRD5, DRP2, DTNBP1, DTX1, DTX2, DTX3, DUX4, DYDC1, DYNLL2, DYNLT1, DYRK1B, E2F1, E2F6, E2F7, EBF1, EBPL, ECH1, EDAR, EDN1, EED, EEF1B2, EEF1D, EEF2, EFEMP1, EFNA1, EFNA4, EGF, EGLN3, EGR1, EHMT2, EID2, EIF2B1, EIF2B3, EIF2B4, EIF2S2, EIF4E, EIF4EBP1, EIF4G1, EIF5, ELANE, ELAVL2, ELAVL4, ELN, ELOA2, EMID1, EMILIN1, ENAH, ENG, ENOX1, ENPEP, EP300, EPAS1, EPN1, EPOR, EPS15L1, EPS8, ERC2, ERCC1, ERCC2, ERCC3, ERCC5, ERCC6, ERCC8, ERG, ESR1, ESR2, ETS1, ETS2, EVL, EVPL, EWSR1, EXOC7, EXOC8, EXOSC10, EXOSC4, F10, F11, F13A1, F2, F2R, F2RL2, F3, F5, F7, F8, F9, FADD, FAF1, FASLG, FBH1, FBLN2, FBXW7, FCER1G, FCGR1A, FCGR2A, FDX1, FECH, FEZ1, FGF1, FGF2, FGF7, FGFR2, FGFR3, FGFR4, FIS1, FLNA, FLT3, FNDC11, FOS, FOXO1, FOXP1, FRA10AC1, FSHR, FST, FTL, FUS, FXYD1, FYN, GAB2, GABARAP, GABRG2, GADD45A, GAL, GAP43, GATA2, GCG, GET3, GET4, GFAP, GFI1B, GIT1, GLI3, GNA11, GNA15, GNAI1, GNAI3, GNAO1, GNAZ, GNB5, GNRHR, GRIA1, GRIK2, GRIN1, GRIN2A, GRIN2B, GRIN2C, GRK2, GRM5, GSN, GSPT1, GSS, GSTA1, GSTM1, GTF2A2, GTF3C4, GUCY2D, H1-1, H2AZ1, H4C16, HAP1, HBA2, HBG2, HCFC1, HCK, HDAC1, HDAC3, HDAC4, HDAC5, HDAC6, HDHD2, HES1, HGF, HGH1, HIF1A, HIF1AN, HIPK2, HIPK3, HK3, HLA-DMA, HLA-DRA, HLA-F, HMG20A, HMG20B, HMGB2, HMGN1, HNF1A, HNRNPA1, HNRNPR, HOXB1, HOXC8, HRAS, HSF1, HSF2, HSP90AA1, HSPG2, HTR1A, HTT, IAPP, ICAM1, ICAM3, IFNAR1, IFNAR2, IFT57, IGF1, IGF2, IGFBP5, IGSF21, IL12A, IL12B, IL17A, IL1A, IL1B, IL1R1, IL2, IL20RA, IL22, IL2RA, IL2RB, IL3, IL36RN, IL4, IL4R, IL5, IL6, IL6R, IL7R, ILK, ING5, INHBA, INPP5D, INS, IPO5, IRAK4, IRF2, IRS1, ISL1, ITGAM, ITGB2, ITGB7, JAK3, JUND, KAT2B, KAT7, KCNB1, KCND2, KCNH2, KIF1C, KIFBP, KLHL12, KLK1, KMT2A, KRT14, KRT18, KRT7, KRTAP4-12, KXD1, KYAT1, LAMA1, LAPTM5, LCK, LCN1, LCP1, LDB1, LDB3, LEF1, LEP, LGALS1, LHCGR, LIPE, LMO3, LMO4, LNX1, LPA, LRAT, LRIF1, LRP1, LRRC4C, LRSAM1, LSP1, LST1, LTA, LTF, LURAP1, LYST, MADCAM1, MAG, MAGI1, MAML1, MAP1A, MAP1B, MAP2, MAP2K1, MAP3K3, MAP3K5, MAP3K7CL, MAPK1, MAPK14, MAPK1IP1L, MAPK3, MAPK8, MAPK8IP1, MAPK9, MAPRE2, MAPRE3, MAPT, MARCHF5, MARCHF8, MATN1, MAX, MBD1, MBD2, MBD3, MBIP, MBL2, MBP, MC4R, MCHR1, MDFI, MDK, MDM2, MED15, MED19, MED30, MED31, MED8, MED9, MEF2C, MEGF10, MEIS1, MEN1, MFAP2, MIP, MIS12, MITF, MLH1, MLLT10, MLLT3, MMP2, MMP9, MOB4, MPL, MPP3, MRAS, MSH2, MSH4, MST1, MSTN, MSX1, MSX2, MTA1, MTMR9, MTNR1B, MTOR, MUC1, MUC2, MUS81, MUSK, MX1, MYC, MYCBP, MYCN, MYD88, MYF5, MYH9, MYL2, MYOD1, MYOG, MYPN, NAA38, NCOA6, NEB, NEDD9, NEFL, NELFCD, NEUROD1, NFASC, NFE2L1, NFIX, NFKB2, NFKBIA, NFKBIB, NGFR, NHLH1, NME2, NMUR1, NOA1, NOL12, NOS1, NOS2, NOS3, NPR3, NPY, NPY2R, NR2F1, NR2F6, NR3C1, NR4A1, NR5A1, NRAS, NRXN1, NUCLEOLIN, ODC1, ODF1, OLFM2, OXTR, P2RX7, PAK1, PALS1, PAM, PARD6A, PAX6, PAXIP1, PBX2, PDE4D, PDGFB, PGR, PHYHIP, PHYKPL, PICK1, PIK3CG, PKN1, PLCG1, PLG, PLK1, PLXNA2, PLXNB3, PMCH, PNMA1, PNO1, POLR1A, POLR2A, POLR2K, POMC, POMP, POP4, POP5, POU2AF1, POU2F1, POU5F1, PPARG, PPBP, PPM1F, PPP1CA, PPP1R16A, PPP2CA, PPP3CA, PPP4C, PQBP1, PRKAG1, PRKAR1A, PRKCB, PRKCG, PRKN, PRLHR, PRNP, PRRC2A, PRTFDC1, PTEN, PTGDS, PTK2, PTK2B, PTN, PTPN12, PTPN6, PTPRC, PTS, PUM2, PXN, PYCARD, RAB11FIP3, RAB3A, RABGGTB, RACGAP1, RAD51, RAD51B, RAD51D, RAD9A, RAF1, RANBP1, RANBP9, RAP2A, RARA, RASA1, RBBP8, RBCK1, RBL1, RBM48, RBPJ, RBPMS, RCN3, RELA, RELB, RELN, REN, REST, RET, RFC4, RFX6, RIT1, RNF2, ROPN1, RPA1, RPA2, RPS6KB1, RTRAF, RUNX1, RUNX1T1, RXFP1, RXFP2, RXRG, RYR2, S100A2, S100A7, S100A8, S100B, SARAF, SCMH1, SCP2, SDC2, SELE, SELPLG, SEMA4A, SEPTIN1, SEPTIN11, SEPTIN5, SEPTIN6, SEPTIN7, SEPTIN8, SEPTIN9, SERPINA1, SERPINA3, SERPIND1, SERPINF2, SGSM2, SH2D1B, SH3GL2, SHANK1, SHBG, SHH, SIAH2, SIN3A, SIVA1, SKI, SKIL, SLAMF1, SLC2A4, SLC35F6, SLC4A1, SLC4A3, SMAD1, SMAD2, SMAD4, SMAD5, SMAD7, SMAD9, SMARCE1, SMN1, SMURF1, SMURF2, SNAPC4, SNAPC5, SNAPIN, SNCA, SNCAIP, SNRPB, SNRPE, SNTA1, SNUPN, SNW1, SOD1, SOX6, SP1, SPDL1, SPINK1, SRF, SRSF1, SRSF2, SSTR5, STAT3, STMN1, STX11, STX1A, SUMO1, SUPT5H, SUV39H1, SYN2, SYNCRIP, SYNE3, TACR3, TADA3, TAF10, TAF1B, TAF9, TBC1D17, TBP, TCEA2, TCF3, TCF4, TEAD3, TENT5A, TERT, TGFB3, THAP1, THRA, THRB, TLR10, TMEM230, TMEM256, TMEM62, TNFRSF8, TNFRSF9, TNK2, TNKS, TOE1, TP53, TPX2, TRADD, TRAF1, TRAF3, TRAF5, TRAF6, TRIM28, TRIP13, TRIP4, TRPV6, TSC22D1, TSG101, TSNAX, TUBA4A, TUBB3, TYK2, TYROBP, U2AF2, UBALD1, UBB, UBE2D2, UBE2E3, UBE2I, UBE2L3, UBE2L6, UBL7, UHRF1, UNC119, UPF2, UPF3B, URI1, USH1C, USHBP1, VASP, VCAN, VHL, VIM, VPS28, VPS37D, VPS4A, VTN, VWF, WASF2, WASL, WHRN, WNT1, WNT3A, XCR1, XRCC1, XRCC4, XRCC5, XRCC6, YAE1, YWHAB, YWHAE, YWHAG, YWHAH, ZBTB16, ZBTB17, ZC3H12A, ZHX1, ZMIZ1, ZNF337, ZNF408, ZNF417, ZRANB2, ZSCAN32
